Gene lists read by software from the paper's tables and supplementary files (Rummagene). Names were converted to human gene symbols, whatever the organism studied; row order is not kept.

Genes (35): MANBA DIAPH3 COL2A1 MYO7A EDNRB COL9A2 GATA3 WFS1 MYO6 STRC DIAPH1 POU4F3 SMPX TMPRSS3 SOX10 COL4A3 KCNQ4 PAX3 COCH USH2A LOXHD1 OTOF MYO15A COL4A5 TFAP2A MITF MARVELD2 CDH23 GJB2 ACTG1 SLC26A4 TECTA EYA4 TMIE COL11A1
Column: aud-43-1049-s003.xlsx-variant_1-Gene

Genes (73): COL11A1 KCNQ1 MYO3A COL2A1 GJB6 BSND MYO15A GJB2 EYA1 SLC26A5 MYO6 KARS1 CACNA1D GSDME CEACAM16 PCDH15 SIX1 POLR1C TRIOBP ESRRB NDP MYO7A OTOG WHRN MYH9 DIAPH3 WFS1 USH2A USH1C COL9A3 STRC COL9A1 CHD7 SERPINB6 PTPRQ FOXI1 ILDR1 CLDN14 ALMS1 LHFPL5 PAX3 TNC OTOF LOXHD1 COL4A5 CDH23 TECTA KCNQ4 COL4A4 POU4F3 EYA4 ADGRV1 COCH USH1G COL4A3 TMPRSS3 TPRN NLRP3 PDZD7 ATP2B2 CIB2 TYR MYH14 CLRN1 PJVK RDX SLC26A4 OTOGL TJP2 TMC1 DIAPH1 COL11A2 SLITRK6
Column: aud-43-1049-s003.xlsx-variant_2-Gene

Genes (56): GJB2 LOXHD1 MYO15A CLRN1 GATA3 MYO6 COL9A3 HGF BSND MYO3A CLDN9 DMXL2 ALMS1 COL11A2 MANBA ACTG1 ADGRV1 EDNRB GIPC3 POU4F3 CHD7 CLIC5 TRIOBP ILDR1 PDZD7 FOXI1 CEACAM16 WHRN TSPEAR SLC26A4 SEMA3F TCOF1 CACNA1D OTOGL STRC MYO7A ATP6V1B1 KARS1 BDP1 COL11A1 MYH9 TNC GRXCR1 DIAPH3 DIAPH1 SPNS2 PTPRQ DIABLO GPSM2 TECTA USH2A OTOF TMPRSS3 USH1C CLDN14 CDH23
Column: aud-43-1049-s003.xlsx-variant_3-Gene

Genes (38): PDZD7 MYO15A SOX10 COL4A3 MYH9 POU4F3 ADGRV1 GJB2 TECTA ALMS1 TNC SLITRK6 CHD7 TRIOBP CEACAM16 ATP6V1B1 ABHD12 POLR1C OTOG PJVK TYR SLC26A4 USH1C CDH23 SIX1 SMPX PCDH15 CLDN14 LRTOMT WHRN OTOA POLR1D CLDN9 RDX OTOF GRHL2 CACNA1D LOXHD1
Column: aud-43-1049-s003.xlsx-variant_4-Gene

Genes (11): TCOF1 SERPINB6 POU4F3 USH1C OTOG CABP2 TYR OTOGL COL11A2 ADGRV1 MYO15A
Column: aud-43-1049-s003.xlsx-variant_5-Gene

Paper: PMC9007094
